Source: Rummagene, which extracts columns of genes from supplementary tables. Genes are given as human symbols even where the study used another organism, and not in the table's order.

Genes (8): ADAM10, BCHE, CDC5L, CRYBG2, EPX, FCN3, PHB1, PSMD7
Column: 41598_2024_Article_76054.nxml-Table_2-Abbreviation

Paper: PMC11502694
